Paper: PMC12289096
Gene lists read by software from the paper's tables and supplementary files (Rummagene). Names were converted to human gene symbols, whatever the organism studied; row order is not kept.

Column: v1.xml-Table_1-Gene
Genes (11): A2M, AMH, CP, HSP90AB1, HSP90B1, HSPA5, HYOU1, LGALS3BP, SERPINC1, SERPING1, TF
